Paper: PMC11863264 (part 1 of 3)
Source: Rummagene, which extracts columns of genes from supplementary tables. Genes are given as human symbols even where the study used another organism, and not in the table's order.

Column: nihms-2051748.nxml-Table_4-Gene_Symbol2
Genes (50): ABLIM2, ADCY7, ATP2B2, BMAL1, BTRC, CACNA1C, CACNA1D, CAMK2B, CLOCK, CREB1, CREB5, CRY1, CRY2, DOT1L, EPHB6, FBXW11, GNB3, GRIN2B, GRIN3A, GRM2, GRM7, HYKK, IMPA1, KCNK2, KMT2A, KMT2C, KMT5B, LRRC4C, NR1D1, PAK3, PAK5, PARD3, PHYKPL, PIK3C2B, PIK3CB, PIP5KL1, PLA2G4E, PLCB2, PLCB4, PLOD2, PPP2R2B, PPP3CB, PRKAA1, PTCH1, ROBO1, SEMA3B, SEMA4D, SEMA6C, SRC, TRPC1

Column: nihms-2051748.nxml-Table_5-Transcription_Factor2
Genes (18): DHX36, DMAP1, EBF1, ETV7, FBXL19, GATA1, MAFK, MAX, MEF2A, MORN1, NFYB, NR5A1, NRF1, PDX1, PRDM9, SOX10, SOX21, YY1

Column: NIHMS2051748-supplement-Supp_Tab___Fig.xlsx-Supplemental_Table_S1-Unnamed_5
Genes (1159): ABCA3, ABCA7, ABCC4, ABCC5, ABCC8, ABCE1, ABHD14A, ABHD16A, ABI1, ABI2, ABRAXAS1, ACACA, ACOT13, ACOX3, ACSF3, ACSL6, ACTR6, ACYP1, ADAM15, ADAM22, ADAMTS13, ADAMTS19, ADCYAP1, ADCYAP1R1, ADD2, ADGRB3, ADGRL2, ADGRL3, ADH5, AFDN, AGAP3, AGFG1, AIG1, AIMP1, AKAP3, AKIP1, ALDH3B1, ALG9, ALOX5AP, AMMECR1L, AMZ2, ANAPC2, ANK3, ANKRD13B, ANKRD13C, ANKRD24, ANKRD31, ANKRD33B, ANKRD42, ANKRD6, ANKRD65, ANKS1A, ANKS1B, ANXA9, AP3S1, AP4B1, AP4M1, AP5Z1, APH1B, APIP, APMAP, APRT, ARCN1, ARFGAP1, ARFGEF2, ARHGAP12, ARHGAP25, ARHGEF1, ARHGEF11, ARHGEF25, ARHGEF9, ARID1B, ARID4B, ARIH2, ARL14EP, ARL15, ARL6IP4, ARMC7, ARMC8, ARMCX1, ARMCX3, ARNT, ARPP21, ARRDC1, ARSG, ARVCF, ASAP1, ASB13, ASCC2, ASPRV1, ASTN1, ASTN2, ATAD1, ATF6B, ATG101, ATG13, ATG16L2, ATG4D, ATM, ATOSA, ATP11A, ATP11B, ATP11C, ATP2A3, ATP2B2, ATP9B, ATXN7, AXIN1, AZIN2, B4GALT3, B4GALT5, BACH2, BAX, BBS1, BBS9, BCAT2, BCL11A, BCL2L11, BCORL1, BDP1, BFAR, BICD1, BIVM, BLOC1S2, BMAL1, BMPER, BOC, BORCS8, BPNT1, BPTF, BRCA1, BRMS1L, BSN, BTG3, BUD31, C1QC, C1QTNF4, CAB39L, CACNA1A, CACNA1C, CACNA1G, CACNA2D1, CALD1, CAMK1G, CAMSAP3, CAPN12, CAPN15, CARF, CARMIL3, CASP8, CAST, CATSPERG, CBARP, CBFA2T3, CBL, CBLB, CCDC106, CCDC117, CCDC12, CCDC136, CCDC138, CCDC14, CCDC181, CCDC25, CCDC30, CCDC51, CCDC62, CCDC9, CCNB1IP1, CCNH, CCNT2, CCP110, CCT6A, CD1D, CD55, CD74, CD81, CDC123, CDC27, CDC42EP2, CDK12, CDKAL1, CDKN3, CEBPG, CELF4, CELF6, CENPQ, CEP126, CEP135, CEP164, CEP170, CEP290, CEP295, CEP57L1, CFAP251, CFAP46, CFC1B, CHD1L, CHST15, CHST3, CHTF18, CIAO1, CIART, CIPC, CIRBP, CLASP1, CLCC1, CLEC2D, CLGN, CLHC1, CLMP, CMAS, CMSS1, CNDP2, CNIH3, CNNM1, CNOT1, COA7, COASY, COBLL1, COCH, COG3, COG6, COL23A1, COL27A1, COL5A3, COMMD7, CPEB4, CPSF7, CRACD, CRCP, CREM, CRLF1, CRTC1, CRY2, CSGALNACT2, CTCF, CTSB, CWF19L1, CXCL12, CYLD, CYSTM1, DAB1, DAG1, DBF4, DCAF6, DCTD, DCUN1D2, DCUN1D5, DDHD1, DDR1, DDX59, DECR2, DENND1A, DENND6B, DEPDC1B, DEPTOR, DESI2, DGCR2, DGKZ, DHRSX, DHX30, DHX32, DHX37, DIP2A, DIS3L2, DLC1, DLEC1, DLG3, DLL1, DMPK, DMXL1, DNAH10, DNAI7, DNAJC6, DNASE1, DNM1L, DNM2, DOCK3, DOHH, DPH7, DPY19L1, DRAP1, DRC12, DRC3, DSN1, DST, DUSP22, DYNC2LI1, DZANK1, DZIP1L, EBP, ECHDC2, EED, EEF1AKMT2, EEF1AKMT3, EFCAB8, EFCC1, EFEMP1, EIF2B2, EIF2B3, EIF3L, EIF4H, ELAVL2, ELAVL3, ELFN1, ELN, ELOVL2, ELOVL7, ELP2, EMC4, EMCN, EMID1, EMP2, EMSY, ENGASE, ENOX1, ENPP4, ENTR1, ENY2, EP400, EPB41L2, EPB41L3, EPHB6, EPS15L1, EPS8L1, ERGIC1, ERGIC2, ERI3, ERICH2, ERLEC1, ESS2, ETF1, ETFBKMT, EVI5, EVI5L, EXD3, EXOC3L1, EXOC5, EXOSC2, FABP4, FAF2, FAHD2B, FAIM, FAM131B, FAM131C, FAM13A, FAM13B, FAM161A, FAM178B, FAM204A, FAN1, FANCG, FANCL, FAP, FARP2, FBRSL1, FBXO21, FBXO25, FBXO6, FBXO8, FBXW10B, FBXW4, FGD2, FGF1, FGGY, FHOD1, FKBP7, FLNA, FLNB, FLYWCH1, FOXF1, FRA10AC1, FRMD3, FRYL, FYCO1, G3BP2, G6PC3, GAL3ST3, GALC, GANC, GARNL3, GASK1B, GCFC2, GCLC, GDPD5, GEMIN7, GGCX, GGT7, GIMAP5, GK, GLB1L, GLRX2, GLT1D1, GLT8D1, GLUL, GMNN, GMPR2, GNG8, GNGT1, GNL3, GNL3L, GOLGA1, GOLPH3L, GORASP1, GOSR1, GOSR2, GPBP1, GPC2, GPCPD1, GPHN, GPR162, GPR180, GPRASP3, GPX8, GRB10, GRHPR, GRIA4, GRIK1, GRIN1, GRIP1, GRK4, GRM7, GSG1L, GTF2I, GTF3A, GTPBP1, GTSE1, GULP1, GYG1, HAAO, HACD4, HACL1, HBS1L, HCST, HDAC10, HDAC3, HDAC5, HEATR3, HEPACAM2, HERC2, HERC3, HERC4, HESX1, HFM1, HHAT, HIVEP1, HIVEP2, HMBS, HMGB3, HMGCLL1, HMGCS1, HMGN1, HMGN3, HNRNPA2B1, HNRNPC, HNRNPD, HNRNPR, HS6ST3, HSCB, HSD11B1L, HSD17B14, HSF1, HYCC1, HYCC2, IARS1, IDE, IDH1, IFFO1, IFNAR2, IFT25, IFT81, IGF1, IKZF1, IL11RA, IL27RA, IL34, IMMP1L, INPP4B, INPP5E, INPP5K, INTS8, IPO9, IRAG2, ISOC2, ITCH, ITGA2B, ITGAE, ITIH4, IWS1, IZUMO4, JADE1, JAK2, JAM2, JMJD1C, KAT6B, KATNBL1, KCNMA1, KCNN1, KCNQ2, KCNQ4, KCNS3, KCTD20, KCTD9, KDM8, KHK, KIAA0513, KIDINS220, KIF21A, KIF9, KIFAP3, KLC1, KLC4, KLHDC1, KLHL8, KMT2C, KMT5B, KPTN, KRI1, LACTB, LAMTOR3, LAS1L, LCN15, LDLRAD4, LIMA1, LIMS2, LINGO2, LMBR1L, LMF1, LMTK1, LPCAT1, LRCH2, LRCH3, LRFN5, LRP10, LRRC71, LSAMP, LSS, LST1, LUC7L, LY6E, LYRM1, LZTR1, MAB21L3, MAN2C1, MANBAL, MAP2, MAP4, MAP4K2, MAP4K4, MAP6D1, MAPK8IP3, MAPK9, MARCHF1, MARK2, MARK3, MAST4, MATCAP1, MAU2, MBD1, MBD5, MBIP, MBNL1, MBNL2, MBOAT2, MBP, MCF2L2, MCM7, MCM8, MCRS1, MCU, MCUR1, MDK, MEAF6, MED1, MED16, MED21, MEGF11, MEGF8, MEIS2, MEMO1, METTL17, METTL21A, METTL5, MFN2, MGMT, MICAL3, MIDN, MINDY1, MINDY3, MIPOL1, MKI67, MLLT10, MNMIP1, MORN4, MOSPD1, MPPE1, MRAS, MRNIP, MRPL1, MRPL22, MRPL39, MRPS17, MRPS22, MSRB2, MST1, MTA1, MTIF2, MTMR14, MTO1, MTR, MTRF1, MTRR, MUC19, MUS81, MXD3, MXRA8, MYCBP2, MYCBPAP, MYEF2, MYO9B, MYOM1, MYSM1, N4BP2L2, NAA25, NABP2, NADSYN1, NAP1L1, NARF, NARS1, NARS2, NBEA, NBEAL2, NCALD, NCOA6, NCSTN, NDEL1, NDRG2, NDUFB11, NEB, NEIL1, NEK1, NEK10, NF1, NFE2L2, NFIX, NFU1, NFX1, NFYC, NIF3L1, NIT1, NKAIN4, NKD1, NLGN1, NLGN3, NMT2, NOSTRIN, NOVA1, NOXA1, NPFFR2, NPHP3, NR1D1, NR3C1, NR3C2, NRDC, NRG1, NRP2, NRSN1, NTM, NTMT2, NUB1, NUDT13, NUP153, NVL, OAT, OAZ3, OCIAD2, ODAD4, OGFOD1, OLFML2B, OPALIN, OPHN1, ORC3, OSBPL7, OSTC, OTOS, OXNAD1, P2RY1, PACRGL, PAK3, PALLD, PALM2AKAP2, PAN2, PARVG, PBLD, PBX4, PDF, PDHX, PDLIM7, PDRG1, PDZD7, PELI1, PELI2, PEX14, PEX6, PFDN6, PGAP2, PHKB, PHLDB1, PHTF1, PHYH, PI4KB, PIGO, PIP5K1C, PIP5KL1, PITPNM2, PITRM1, PKIG, PKNOX2, PKP4, PLA2G4E, PLCL1, PLD5, PLEKHA1, PLEKHA5, PLEKHA6, PLK5, PM20D1, PMS1, PMS2, POC1B, POC5, PODN, POR, PPA2, PPCDC, PPFIA1, PPFIA2, PPIC, PPIG, PPP1R15B, PPP1R16A, PPP1R3E, PPP1R42, PPP1R9A, PPP2R1B, PPP4R4, PPP6R3, PRADC1, PRDM8, PRIMPOL, PRKAA1, PRKRIP1, PRKX, PRMT1, PRMT3, PRMT7, PROCA1, PRP4K, PRR19, PRR5L, PRRC2C, PRRG2, PRRT4, PRUNE2, PRXL2C, PSEN2, PSMB1, PSMB2, PSMC5, PSMD13, PTGR3, PTK2, PTN, PTPA, PTPN12, PTPN13, PTPN2, PTPRK, PTPRM, PTPRN, PTPRU, PTS, PUM2, PWWP3B, PXK, PXMP2, QRICH1, QSOX2, QTMAN, QTRT1, R3HDM2, RAB11A, RAB24, RAB27A, RAB28, RAB34, RAB4B, RAB9A, RALGPS2, RANBP3, RANBP6, RAP1GAP, RASA4B, RASGEF1A, RBBP5, RBFOX2, RBL1, RBM26, RBM41, RBM42, RBM5, RBM6, RBMX, RCBTB2, RCCD1, RCN3, REC114, RELCH, RESF1, REV3L, RFC2, RGS8, RIC8B, RIMBP2, RIMS1, RIMS3, RIOX2, RIPK2, RMDN2, RNASEH2B, RNF14, RNF181, RNF223, RNF25, RPAIN, RPAP2, RPE, RPE65, RPL30, RPRD1B, RPS24, RPS6KC1, RPTOR, RRP1B, RSPH1, RSPH3, RSRP1, RTN3, RUFY2, RUSC2, RUVBL2, RWDD2B, RYR2, S100A14, SAAL1, SAFB, SAFB2, SAP30L, SARNP, SCLT1, SCMH1, SCUBE2, SCYL3, SDHAF2, SDR42E1, SEC14L2, SEC22C, SEC24B, SEMA3G, SEMA6D, SENP1, SENP6, SENP7, SEPTIN4, SERAC1, SERPINA6, SESN2, SETX, SFXN2, SGK2, SGMS1, SH2D5, SH2D6, SH3BGR, SHC1, SHC4, SIRAL2, SIRT5, SKAP1, SLC13A5, SLC22A5, SLC25A26, SLC25A29, SLC25A42, SLC26A6, SLC26A7, SLC27A1, SLC35E2B, SLC35G6, SLC39A12, SLC46A2, SLC46A3, SLC49A3, SLC4A11, SLC5A6, SLC67A2, SLC68A1, SLC7A6, SLC8A1, SLC9A5, SLC9B2, SLK, SLTM, SLX4, SMARCAL1, SMARCB1, SMC1A, SMC5, SMIM11, SMIM3, SMPD2, SMPDL3A, SNAP25, SNAPC1, SNAPIN, SNF8, SNRPB2, SNRPE, SNTG1, SNX13, SNX14, SNX4, SORBS2, SORL1, SP110, SP140, SPAG7, SPATA6L, SPOPL, SPPL2A, SRGAP2, SRRM1, SSH3, ST3GAL6, ST6GAL1, ST6GALNAC2, ST6GALNAC4, ST7L, STAB1, STAG2, STAR, STAU2, STIL, STK11, STK33, STOML1, STON2, STRADB, STRN4, STUM, STX10, STX1A, SUPT20H, SUZ12, SV2B, SYNE2, SYNPO2, SYPL2, SYT1, SYT2, SYTL2, SYVN1, TAF1A, TAF1B, TAF5L, TANC2, TANGO2, TAOK2, TARBP2, TAS1R1, TASP1, TBC1D1, TBC1D17, TBC1D23, TBCA, TBL1XR1, TBX6, TCEANC, TCF12, TCF3, TCF7L2, TCIRG1, TCN2, TCOF1, TCP1, TCP11, TCP11L2, TDP1, TENM4, TENT2, TEX30, TFE3, TFPT, THOC2, THUMPD2, TIMMDC1, TIMP4, TINAGL1, TIPRL, TLE5, TMC8, TMEM134, TMEM135, TMEM141, TMEM145, TMEM14A, TMEM178A, TMEM225B, TMEM259, TMEM50B, TMEM65, TMX3, TNFAIP6, TNNT1, TNRC6C, TOM1, TOM1L2, TOMM34, TOP3B, TPK1, TRA2A, TRAF3IP3, TRAPPC13, TRAPPC2L, TRIM36, TRIM38, TRIP12, TRMT2B, TRMT44, TRMT9B, TRNP1, TRO, TRPT1, TSC2, TSC22D1, TSNARE1, TSPAN5, TSTD2, TTC21A, TTC28, TTC38, TTC7A, TTC8, TTYH2, TUT4, UAP1, UBAP1, UBE3A, UBE3B, UBR5, UBXN8, UCHL5, UCK1, UCMA, UFSP2, UIMC1, UNC13A, UNC13B, UNC13C, UNC5D, UNC79, UNC80, UNK, UNKL, UPF3A, UQCC1, UROS, USF2, USP19, USP25, USP40, USP42, USP45, USP48, USP49, USP5, UTP25, VARS1, VCL, VCP, VEZF1, VIPR1, VIT, VPS13A, VPS36, VPS54, VWA3A, VWA5A, WDR17, WDR27, WDR37, WDR73, WDR89, WDR90, WDTC1, WIPI2, WNT10B, XPA, XPNPEP3, XRRA1, YBX1, YEATS2, YIPF1, YTHDF3, YWHAE, ZBTB17, ZBTB46, ZBTB49, ZC3H14, ZDHHC12, ZDHHC2, ZDHHC23, ZFHX2, ZFP14, ZFP69B, ZFP92, ZHX3, ZKSCAN1, ZNF169, ZNF185, ZNF207, ZNF25, ZNF280C, ZNF280D, ZNF341, ZNF397, ZNF428, ZNF438, ZNF45, ZNF470, ZNF488, ZNF496, ZNF512B, ZNF514, ZNF529, ZNF592, ZNF609, ZNF618, ZNF644, ZNF655, ZNF668, ZNF697, ZNF746, ZNF75D, ZNF789, ZNF821, ZSCAN2, ZZZ3

Column: NIHMS2051748-supplement-Supp_Tab___Fig.xlsx-Supplemental_Table_S1-Unnamed_9
Genes (1033): ABCA3, ABCC12, ABCC5, ABCD3, ABHD14A, ABI3BP, ABLIM2, ACIN1, ACOT13, ACSF3, ACSS1, ACYP1, ADAM11, ADAMTS13, ADAMTS19, ADAMTS20, ADCYAP1, ADCYAP1R1, ADGRL1, ADGRL2, ADGRV1, ADPRH, ADSL, AFF2, AGBL2, AGK, AGMO, AGRN, AIF1, AIMP1, AK2, AKAP9, AKR1D1, ALG9, AMMECR1L, AMZ2, ANAPC15, ANAPC4, ANKHD1, ANKRD13B, ANKRD13D, ANKRD24, ANKRD29, ANKRD33B, ANKRD42, ANKRD6, ANKRD65, ANKS1A, AOAH, AP1AR, AP4B1, APBB1, APMAP, APOOL, APP, APRT, ARF4, ARFGEF2, ARHGAP12, ARHGAP17, ARHGAP22, ARHGAP30, ARHGEF11, ARID1B, ARID4B, ARL16, ARMC6, ARMC8, ARMCX4, ARRDC1, ASB1, ASB13, ASCC1, ASCC2, ASH2L, ASIC3, ASPSCR1, ATAD1, ATAD5, ATE1, ATF6B, ATG101, ATG13, ATG16L2, ATG4D, ATM, ATP10D, ATP11A, ATP11B, ATP11C, ATP2A3, ATP5MC2, ATP9B, ATXN7, ATXN7L3, AZIN2, B3GALNT1, B3GLCT, B4GALT3, BACH1, BACH2, BAIAP2L2, BAP1, BBS4, BBS9, BCAS1, BCAT2, BCL2L11, BCR, BEND6, BFAR, BMF, BMPR1B, BOC, BRAP, BRD2, BRD9, BRPF1, BTBD8, C1QC, C2CD5, CAB39L, CACNA1A, CACNA1B, CACNA1C, CACNB2, CALD1, CAMTA1, CAMTA2, CARD19, CARM1, CASP8, CAST, CATSPER2, CATSPERG, CBARP, CBFA2T2, CBL, CCDC12, CCDC122, CCDC14, CCDC158, CCDC191, CCDC30, CCDC38, CCDC40, CCDC61, CCDC85A, CCHCR1, CCNL2, CCT5, CD19, CDC123, CDC14A, CDC42BPA, CDK15, CDK5RAP2, CDKN3, CEBPZOS, CELF4, CENPQ, CENPT, CEP104, CEP162, CEP250, CEP295, CEP57L1, CEP78, CFAP210, CFAP263, CFAP46, CFAP61, CFC1B, CHD8, CHEK2, CHPT1, CHRDL1, CHRNB1, CHTF18, CHTOP, CIBAR1, CIITA, CIRBP, CLASP2, CLCC1, CLHC1, CLMP, CLN8, CLOCK, CLP1, CLPB, CMAS, CMC1, CMSS1, CMTM7, CNNM3, CNTFR, CNTRL, COASY, COL3A1, COLEC10, COMMD7, COPE, CPEB3, CPNE5, CPXM1, CRACD, CRIM1, CSGALNACT2, CTSF, CYB561, CYLD, DAG1, DCBLD1, DCBLD2, DCP1B, DCPS, DCTD, DCUN1D5, DDHD1, DDR1, DDX11, DDX39B, DDX4, DDX54, DECR2, DENND2B, DENND6B, DEPTOR, DESI2, DEUP1, DHX58, DIAPH2, DICER1, DIPK1A, DLC1, DMD, DMPK, DMTF1, DMXL1, DMXL2, DNAH10, DNAI7, DNAJB12, DNAJC2, DNAJC27, DNAJC6, DOCK6, DOCK9, DOP1A, DOT1L, DPAGT1, DPH7, DPY19L1, DRAP1, DRC12, DST, DTNB, DTYMK, DUSP18, DUSP22, DYNC1LI2, DYNC2LI1, DYNLT1, DYSF, DZIP1L, EBF1, EBF4, ECE2, ECHDC2, EDEM1, EDIL3, EEA1, EED, EFCAB5, EFCAB8, EFEMP1, EHMT1, EIF2AK4, EIF2B3, EIF4H, ELAVL2, ELFN1, ELN, ELP2, EMC1, EML3, EMSY, ENO4, ENOX1, ENTPD5, EP400, EPB41L2, EPB41L3, EPHA6, EPS15L1, EPS8L1, ERAP2, ERICH5, ESRRG, ETAA1, ETF1, ETFA, EVI5, EXOSC2, EYA1, FAHD2B, FAM110B, FAM131B, FAM13B, FAM161A, FAM178B, FAM234A, FAM53A, FAM81A, FAN1, FAP, FARP2, FASTK, FBRSL1, FBXL19, FBXL6, FBXO34, FBXO4, FBXO6, FBXW8, FCSK, FGD2, FHOD1, FKBP5, FKBP7, FLNB, FLYWCH1, FNBP1L, FNDC5, FOLR2, FOXF1, FRA10AC1, FRMD3, FSIP1, FUZ, FYCO1, FYN, FYTTD1, FZD9, G6PD, GAK, GALC, GALNS, GALNT6, GALNT7, GAN, GANC, GASK1B, GBGT1, GCFC2, GCNT1, GEMIN8, GFRA1, GFRA2, GGT7, GIT2, GK, GLB1L, GLMP, GLRA2, GLRB, GMNN, GNB3, GNG8, GNL3, GNL3L, GNPTAB, GOLGA7, GON4L, GOSR1, GPATCH8, GPBP1, GPR180, GPRASP3, GPX8, GRIA4, GRIK4, GRK4, GTF2I, GULP1, HAAO, HACL1, HDAC10, HDAC4, HDAC9, HEATR3, HECTD2, HEPH, HERC3, HERC4, HEXIM2, HHAT, HHIPL2, HHLA2, HIVEP2, HMBS, HMCN1, HMGCS1, HMGN1, HNRNPC, HNRNPR, HOOK2, HS6ST3, HSPA12B, HSPG2, HYCC1, HYDIN, HYKK, IDE, IDH1, IDNK, IFI35, IFRD2, IGF1, IGSF9B, IL10RB, IL11RA, IMMP1L, IMPA1, INPP5E, INTS6, IPO9, ITCH, ITGA2B, IVD, IZUMO4, JADE2, JAK2, JMJD1C, JOSD2, KAT6B, KATNBL1, KBTBD3, KCNC2, KCNC3, KCNH7, KCNN1, KCNT1, KCNV1, KCTD10, KCTD17, KCTD20, KDM2A, KDM8, KEAP1, KIAA0825, KIAA1191, KIF13B, KIF21A, KIF2A, KIF9, KIFAP3, KIFC2, KLHDC2, KLHL18, KLHL24, KLHL27, KMT2C, KMT5B, KRIT1, KYAT1, LAMA5, LAMB4, LAT2, LCMT1, LCN15, LCORL, LDAH, LETMD1, LINS1, LLGL2, LMF2, LMNA, LMO7, LRP10, LRP2BP, LRRC23, LRRC4C, LRRK2, LSM4, LSS, LUC7L, LUC7L3, LYPLA2, LYRM7, MAB21L3, MAG, MAGIX, MAMSTR, MAN2C1, MANBA, MAP2K4, MAP6D1, MAP7, MAPK8IP3, MAPK9, MARCHF1, MARK1, MARK2, MASP1, MBD5, MBIP, MBNL2, MBP, MCPH1, MCRS1, MCU, MCUR1, MEAF6, MEAK7, MEGF11, MEIOB, METTL21A, METTL23, MFN2, MGMT, MGRN1, MICAL2, MIDN, MINAR1, MIPOL1, MIS18A, MISP3, MKI67, MLIP, MLLT10, MMEL1, MNMIP1, MOBP, MOK, MORF4L2, MORN4, MOSPD2, MPND, MRPL37, MRPL39, MRTO4, MSMB, MSRA, MTARC2, MTFR1, MTMR14, MTR, MTRR, MYCBP2, MYCBPAP, MYH7B, MYO6, MYO9B, MYOM1, MYOZ1, MYT1L, N4BP2L1, NAA16, NAALAD2, NAP1L1, NARF, NBEAL2, NCALD, NCBP1, NCOA6, NCOA7, NDEL1, NDRG2, NEB, NEIL1, NEK4, NEK7, NEMP2, NF2, NFASC, NFE2L2, NFU1, NFYC, NGLY1, NIF3L1, NIPAL3, NKTR, NMT2, NPAS2, NPDC1, NQO1, NRSN1, NTM, NUDT13, NUDT17, NUDT4, NUDT6, OAZ3, ODF2, OPALIN, ORC4, ORMDL3, OSBPL7, OTOGL, OTOS, OXNAD1, P2RX4, P2RY1, PACC1, PACRGL, PACSIN2, PALLD, PAM, PAN2, PANK1, PARD3, PARVG, PBRM1, PCBP3, PCED1A, PCNX1, PCNX3, PDE1A, PDE2A, PDE4B, PDE6C, PDHX, PDPR, PECAM1, PELI2, PEX10, PEX11B, PEX11G, PEX5L, PGAP2, PHF20, PHF3, PHKA2, PHOSPHO1, PHYKPL, PICALM, PIEZO1, PIGF, PIGZ, PIP5K1C, PISD, PLA2G4E, PLCB2, PLD5, PLEKHA5, PLPP2, PLPPR2, PM20D1, PMS2, POC5, PODN, POGLUT1, PON2, PPA2, PPFIA1, PPIL1, PPIL2, PPIP5K2, PPL, PPOX, PPP1R35, PPP2R3C, PPP4R4, PPP6R2, PPP6R3, PRAM1, PRIMPOL, PRMT7, PROCA1, PRP4K, PRPF18, PRRC2C, PRSS56, PSD3, PSEN2, PSMB1, PSMC5, PTCD2, PTN, PTPN12, PTPN2, PTPRB, PTPRM, PTPRN2, PTPRU, PUM2, PWWP3B, QRICH1, QTGAL, R3HDM2, RAB28, RAB34, RAB3IP, RAB40B, RAB9A, RAD51C, RAD51D, RAD52, RAD9A, RAF1, RALGPS2, RALYL, RANBP6, RAP1A, RAP1GAP, RAPGEF5, RAPGEFL1, RARS2, RASGEF1A, RBBP5, RBBP9, RBKS, RBL1, RBM23, RBM42, RBMX, RBPMS, RECQL4, REEP6, REM2, REV1, REXO2, RFNG, RFXANK, RGL3, RGS11, RGS17, RGS19, RGS7, RGSL1, RHBDD3, RHBDF1, RIC8B, RILPL1, RIMS1, RIMS3, RLF, RNASEH2B, RNF126, RNF14, RNF157, RNF216, RNF223, RNF25, RNPEP, RPAP1, RPE, RPP40, RPS24, RPS6KB1, RPTOR, RRP36, RRP8, RSBN1L, RSPH1, RTKN, RTN3, RWDD2B, RYR3, S100A1, SAFB2, SAMD13, SAP30L, SCG5, SCMH1, SEC31B, SEMA6C, SEMA6D, SENP6, SENP7, SEPTIN4, SETD7, SETD9, SETX, SF3A1, SGSM2, SH2D5, SHANK2, SIRT3, SKA2, SLC10A6, SLC12A3, SLC12A8, SLC18B1, SLC19A1, SLC25A12, SLC25A20, SLC25A38, SLC25A42, SLC26A7, SLC2A8, SLC34A3, SLC35D4, SLC35G6, SLC38A3, SLC39A2, SLC41A3, SLC46A2, SLC49A3, SLC50A1, SLC5A6, SLC67A2, SLC68A1, SLC8A1, SLC9B2, SLTM, SMARCC2, SMG1, SMN1, SMPDL3A, SNAP91, SNAPC1, SNAPIN, SNF8, SNRPB2, SNTA1, SNX10, SNX11, SNX13, SNX14, SNX4, SORBS2, SOX6, SP110, SPAG16, SPATA1, SPDYA, SPIRE1, SPNS2, SPOCK3, SPPL3, SQOR, SRCIN1, SRR, SRSF7, SS18, ST3GAL6, ST6GALNAC2, ST6GALNAC4, ST8SIA5, STAC2, STARD10, STARD8, STAT1, STK11, STPG1, STRN4, STX3, SUGCT, SUGP2, SULF1, SUV39H2, SUZ12, SV2B, SYNE1, SYNJ1, SYNPO2, SYNRG, SYT1, SYT13, SYT7, SYTL2, TAF1A, TAF1C, TAF1D, TAF6L, TAL1, TANC1, TANC2, TANGO2, TARBP2, TASOR, TASOR2, TATDN3, TBCA, TBCE, TBL1X, TCF25, TCN2, TCP1, TCP11, TEAD1, TENM4, TENT2, TERF1, TESC, TESK2, TEX30, TFCP2, TFDP2, THNSL2, THOC2, TIAM2, TIMP4, TIPRL, TLE2, TMEM126A, TMEM135, TMEM141, TMEM145, TMEM150A, TMEM179B, TMEM198, TMEM214, TMEM39B, TMEM50B, TMEM52, TMEM61, TMEM8B, TMTC2, TMX3, TNNT1, TNRC6B, TOM1L2, TOMM22, TOMM34, TPD52L2, TPK1, TPM2, TPP2, TRAF3IP2, TRAF3IP3, TRIM35, TRIP12, TRMT10A, TRMT11, TRMT9B, TRNP1, TRO, TSEN15, TSGA10, TSNAXIP1, TSPAN17, TTC14, TTC17, TTC21A, TTC28, TTC7B, TTC8, TTLL4, TTLL7, TULP3, TUT4, TXNDC11, TXNL4B, UAP1, UBE2K, UBE2Q2, UBE3A, UBE3B, UBQLN1, UBR2, UBXN11, UCK2, UCMA, UIMC1, UNC5C, UNC5D, UPF2, UPF3A, UROS, USF2, USP16, USP25, USP28, USP33, USP4, USP42, USP53, UTP18, UTP6, VAMP4, VGLL2, VIPR1, VIT, VLDLR, VPS13A, VPS33B, VPS36, VPS37A, WDCP, WDR13, WDR17, WDR27, WDR37, WDR62, WDR90, WIPI2, WNT10B, WWP1, XKRX, XPA, XPNPEP3, XRRA1, YEATS2, YTHDF3, ZBTB17, ZCCHC8, ZCWPW2, ZDHHC14, ZDHHC9, ZFAND2A, ZFAND6, ZFP14, ZHX3, ZMAT1, ZMYND10, ZMYND11, ZNF133, ZNF169, ZNF239, ZNF260, ZNF280C, ZNF280D, ZNF311, ZNF385C, ZNF397, ZNF432, ZNF470, ZNF484, ZNF496, ZNF532, ZNF668, ZNF697, ZNF75D, ZNF764, ZNF770, ZNF787, ZNF789, ZSCAN26, ZZZ3

Column: NIHMS2051748-supplement-Supp_Tab___Fig.xlsx-Supplemental_Table_S1-Unnamed_13
Genes (1376): AAK1, AASDH, ABCA7, ABCC5, ABHD16A, ABLIM1, ABRAXAS1, ACAA1, ACAD10, ACAD8, ACIN1, ACOX1, ACP4, ACSL6, ACTR1A, ACTR3B, ACYP1, ADAM11, ADAM15, ADAMTS13, ADAMTS14, ADGRB3, ADGRE5, ADGRL2, ADGRL3, ADGRV1, ADH5, ADORA1, ADRA1A, AFF3, AFG1L, AFMID, AGBL2, AGBL5, AGFG1, AGTPBP1, AHCYL2, AIF1, AIFM2, AIFM3, AIMP1, AK1, AK8, AKAP3, AKAP8L, AKIRIN1, AKNA, AKR1A1, AKR1E2, ALDH3A2, ALDH3B1, ALDH5A1, ALDOA, ALOX5AP, AMDHD2, ANAPC2, ANAPC4, ANGEL2, ANKIB1, ANKRD13C, ANKRD17, ANKRD24, ANKRD34A, ANKRD34B, ANKRD42, ANKRD6, ANKRD65, ANKS6, ANPEP, ANXA9, AP1G2, AP4E1, APBB1, APBB2, APC, APIP, ARAP3, ARF4, ARFGAP1, ARFGEF1, ARHGAP12, ARHGAP22, ARHGAP27, ARHGEF1, ARHGEF11, ARHGEF28, ARHGEF40, ARHGEF9, ARID3C, ARIH2, ARL16, ARMC9, ARMCX1, ARMCX2, ARPIN, ARPP21, ARRDC4, ARVCF, ASAP1, ASB1, ASB13, ASIC3, ASPH, ASPSCR1, ASTN2, ATF6B, ATF7IP, ATG101, ATG12, ATG13, ATG2B, ATG5, ATG7, ATL1, ATP10A, ATP11B, ATP2B2, ATP5F1C, ATP5MC2, ATXN2, ATXN7L1, AURKB, AXIN1, B3GALNT1, B3GAT1, B3GAT3, B3GNT3, B4GALT2, B4GALT3, B4GALT5, BABAM2, BACH1, BAZ2B, BBS9, BCL11A, BCL9, BCL9L, BDP1, BIN1, BLOC1S2, BLTP1, BMF, BMP2K, BOK, BORCS8, BRD2, BRD9, BRMS1, BRPF1, BSCL2, BTBD19, BTD, BTRC, C2CD2L, C2CD5, CABIN1, CABYR, CACNA1D, CACNA1E, CACNA1F, CACNA1G, CACNA2D2, CACNA2D3, CACNB1, CADPS, CADPS2, CALCB, CALD1, CAMK1G, CAMLG, CAMSAP3, CAPRIN2, CARF, CARHSP1, CASP8AP2, CASTOR1, CBFA2T2, CBFA2T3, CBX3, CBX5, CCAR1, CCDC12, CCDC136, CCDC138, CCDC14, CCDC149, CCDC150, CCDC159, CCDC167, CCDC18, CCDC82, CCHCR1, CCL25, CCL5, CCM2, CCND3, CCNDBP1, CCNH, CCRL2, CD200, CD47, CD55, CD86, CDC14B, CDC25B, CDH18, CDH8, CDK12, CDKN3, CEBPZOS, CELF3, CELF4, CELF6, CEMIP, CENPT, CEP19, CEP250, CEP290, CEP57L1, CEP89, CFAP100, CFAP210, CFAP46, CFAP54, CFAP69, CGA, CGNL1, CHD1L, CHD5, CHKB, CIAO2B, CIPC, CIRBP, CITED1, CLCN2, CLCNKA, CLGN, CLHC1, CLIP1, CLK4, CLN3, CLPB, CLPTM1L, CLYBL, CMC2, CMSS1, CNDP2, CNOT3, CNOT4, COASY, COCH, COG3, COG6, COL13A1, COLEC10, COMMD7, COQ8B, CPEB3, CPNE3, CPNE9, CPSF6, CREB5, CRELD1, CREM, CRIM1, CSGALNACT2, CSNK1D, CSNK1G1, CSPP1, CTIF, CTPS1, CTSB, CTU2, CWF19L1, CYLD, CYRIB, DAB1, DAG1, DCAF8, DCTD, DCUN1D2, DCUN1D5, DDX11, DDX39B, DDX46, DDX50, DENND1A, DENND2B, DENND6B, DEPDC1B, DGUOK, DIS3L2, DISP3, DLG1, DLG3, DLGAP4, DLST, DMPK, DMTF1, DMXL1, DNAH9, DNAJB2, DNM1L, DOCK6, DOCK9, DOP1A, DPH6, DPP9, DRC3, DTNB, DTX2, DTX3, DUSP11, DUSP22, DZANK1, ECD, ECE1, ECHDC2, EDEM3, EEF1AKMT2, EEF1AKMT3, EFCAB14, EFHC2, EFR3A, EGFL8, EHBP1L1, EIF2B2, EIF4E2, EIF4ENIF1, ELF2, ELFN2, ELMO1, ELMO2, ELOVL7, EMID1, EMP2, EMSY, ENAH, ENPP2, EPB41L1, EPB41L2, EPB41L3, EPHB6, EPN1, ERAL1, ERBIN, ERC1, ERI2, ERICH1, ETFBKMT, ETV7, EVI5L, EVL, EXD3, EXOC3L1, EXOSC2, EYA4, FAAP20, FABP4, FAIM, FAM110A, FAM131B, FAM131C, FAM184B, FAM219A, FAM53A, FANCA, FANCG, FANK1, FARP2, FARS2, FASTK, FBXL2, FBXO25, FBXO4, FBXO41, FBXO6, FBXO7, FBXW10B, FCHO1, FCHSD1, FGD4, FGF1, FH, FHIP2B, FLCN, FLNB, FLYWCH1, FMN2, FMR1, FNIP2, FOXRED1, FRMD5, FRYL, FSD1L, FUBP3, FURIN, FYN, G6PC3, GABBR1, GABPA, GAK, GAL3ST1, GALK2, GALNTL5, GANC, GAREM1, GARIN5A, GARNL3, GATC, GBGT1, GCDH, GCFC2, GCGR, GEMIN2, GFRA2, GGT5, GHDC, GID8, GIGYF2, GIMAP5, GIN1, GIT2, GLRB, GLRX2, GLRX3, GLS2, GLT8D1, GMNN, GNB3, GNG7, GNL3L, GNPTAB, GON4L, GORASP1, GPATCH8, GPC2, GPHN, GPM6B, GPR107, GPR137, GPR155, GPRASP2, GPX8, GRB10, GRHPR, GRIK5, GRIN2B, GRK4, GRM2, GRM7, GRPEL2, GSE1, GSTA4, GSTZ1, GTF3A, GTPBP1, GTSE1, GUF1, GULP1, GYG2, HACD1, HAP1, HAUS6, HAX1, HDAC10, HDAC3, HDAC4, HDHD2, HECTD4, HECW1, HELZ, HEMK2, HEPACAM2, HESX1, HFM1, HHAT, HHIP, HHIPL2, HINT3, HIVEP1, HMBS, HMGN1, HNRNPA2B1, HNRNPC, HNRNPDL, HNRNPLL, HP1BP3, HPS4, HS3ST5, HS6ST3, HSD3B1, HSF1, HSPG2, HTRA1, HUS1, IDE, IDNK, IDUA, IFI44L, IFNAR2, IFT140, IFT57, IFT80, IFT81, IFT88, IGSF9B, IKZF4, IL10RB, IL11RA, IL15RA, IL17B, IL4R, IMMP1L, INO80E, INPP4B, INPP5K, INTS6L, INTS9, IPPK, IQCK, IRAG1, IRF5, ISCA1, ITCH, ITIH4, ITPK1, IWS1, JAKMIP1, JAKMIP2, JAKMIP3, JMJD7, KANK2, KAT6B, KATNAL1, KBTBD3, KCNC2, KCNC3, KCNH3, KCNJ4, KCNK10, KCNK2, KCNMA1, KCNQ2, KCNQ4, KCTD16, KDM3A, KDM4B, KDM8, KHDRBS2, KHDRBS3, KIAA0513, KIAA1217, KIF1B, KIF23, KIFAP3, KIFC3, KLHDC1, KLHDC3, KLHDC8B, KLHL5, KMT2C, KNL1, KRI1, LAMTOR3, LARP4, LAT2, LCN15, LDB1, LDLRAD4, LEF1, LGALS9, LIMA1, LIMCH1, LIMS2, LLGL2, LMF1, LNP1, LRP2BP, LRRC23, LRRC4C, LRRC66, LRRC8A, LRRFIP1, LST1, LUC7L, LUC7L3, LYRM7, MAB21L3, MADD, MAEA, MAGI1, MAGIX, MAMLD1, MAN2A2, MAN2C1, MANBAL, MANSC4, MAP2, MAP2K3, MAP2K5, MAP4K4, MAP6D1, MAP7, MAPK8IP3, MAPK9, MAPKAP1, MAPRE2, MAPT, MARCHF1, MARCHF8, MARK3, MARS2, MATCAP1, MATR3, MAX, MBD1, MBD4, MBNL2, MBOAT1, MBOAT2, MBP, MBTD1, MCAM, MCM7, MCM8, MCPH1, MCTP2, MDC1, MDH1B, MDK, MEAF6, MED12L, MED13L, MED16, MED21, MEGF11, MEIS2, MEMO1, METTL4, METTL8, MGAT4D, MGMT, MGRN1, MIA3, MIB2, MICAL3, MICU1, MIF4GD, MINDY3, MKKS, MLF2, MLIP, MLLT10, MMAB, MMD2, MME, MMP23B, MNMIP1, MOK, MON2, MORC2, MORN4, MOSPD1, MOV10, MPDZ, MPG, MPHOSPH6, MPHOSPH9, MPND, MPZL1, MPZL3, MRPL1, MRPL48, MRPL49, MRPS16, MRPS28, MRTO4, MSANTD4, MSI1, MTA1, MTA3, MTERF1, MTERF3, MTFMT, MTG1, MTG2, MTHFR, MTHFSD, MTIF2, MTMR10, MTMR12, MTMR7, MTRR, MUC19, MUTYH, MVD, MYCBP2, MYH7B, MYLK, MYO9B, MYSM1, MYT1, MYT1L, N4BP2L1, NAA16, NAB1, NABP2, NAGK, NAP1L1, NARS2, NAXD, NBEAL2, NBR1, NCAM1, NCOA6, NCOA7, NDOR1, NDUFAF5, NDUFB11, NDUFS4, NEK10, NELFCD, NEMP2, NEO1, NF2, NFASC, NFE2L2, NFIX, NFU1, NFX1, NFYA, NFYC, NID2, NIF3L1, NLRX1, NME5, NOL12, NOP58, NOVA1, NPAS2, NPAS3, NPHP3, NQO2, NRG1, NRP2, NT5C3A, NTMT2, NTN5, NTNG1, NUMB, NUP153, NUP188, NUP62CL, NUSAP1, ODAD1, ODAD4, ODF2L, OPALIN, OPHN1, ORAI2, ORC3, OSBPL6, OXR1, P2RX2, P2RX6, P4HA2, PABIR2, PACS2, PACSIN2, PAF1, PAFAH2, PAK3, PAK5, PAN2, PAQR6, PARD3, PAX6, PBX4, PCDH17, PCIF1, PCNT, PDCD11, PDGFC, PDP1, PDRG1, PEAK1, PEX10, PEX11G, PEX14, PEX5L, PFDN5, PFDN6, PGAP2, PGM1, PHACTR1, PHF14, PHF2, PHF20, PHF21A, PHKA1, PHLDB1, PHLDB2, PHYKPL, PIBF1, PICALM, PIGQ, PIGS, PIGZ, PIK3C2B, PIP5K1B, PIP5K1C, PIP5KL1, PIR, PITRM1, PKD1, PKIG, PKM, PKN2, PKP4, PLCB2, PLCB4, PLCD3, PLCL1, PLD1, PLEKHA1, PLEKHA7, PLEKHD1, PLGRKT, PLOD2, PLPP1, PLXNB3, PLXND1, PM20D1, POLH, POLI, POLM, POLR3GL, POMK, POR, POU2AF3, PPARD, PPCDC, PPFIA1, PPFIBP2, PPIH, PPIL2, PPIP5K1, PPIP5K2, PPP1R13B, PPP1R18, PPP1R1A, PPP1R3E, PPP1R9A, PPP2R1B, PPP2R2B, PPP2R3B, PPP2R3C, PPP3CB, PPP6R3, PRDM8, PREPL, PRIMPOL, PRKAG1, PRKRIP1, PRKX, PRMT7, PROM1, PRP4K, PRPF18, PRPF39, PRPF40A, PRPF40B, PRR16, PRX, PRXL2A, PRXL2B, PSD2, PSMB10, PSMC5, PSMD4, PTBP1, PTCD3, PTCH1, PTPA, PTPRD, PTPRK, PTPRM, PTS, PUM2, PUSL1, PWWP3B, PXDN, PXK, PXN, PYCR2, PYM1, PYROXD2, QRICH1, QRSL1, QTGAL, QTMAN, R3HDM2, RAB24, RAB27A, RAB3IP, RAB40B, RAB4B, RAB9A, RABEP2, RAD52, RAP1GAP, RASA2, RASA4B, RASSF1, RB1CC1, RBBP7, RBCK1, RBFOX2, RBKS, RBL1, RBM17, RBM23, RBM26, RBM39, RBM42, RBM4B, RBM5, RBM6, RBMX, RCC1, RCCD1, RCE1, RCN3, RECQL4, RESF1, RETREG3, REV3L, REXO2, RFFL, RFNG, RFX2, RGMA, RGS19, RHBDD2, RHOF, RIC8B, RIMKLB, RIMS1, RIOX2, RIPK1, RIPOR2, RMDN2, RMP64, RNASE13, RNF111, RNF112, RNF123, RNF14, RNF146, RNF149, RNF181, RNF214, RNF223, RNF32, RNF38, RNF4, RNPC3, ROBO1, RPA3, RPAIN, RPAP2, RPE, RPH3A, RPL30, RPL35A, RPRD2, RPS24, RPS6KL1, RRP1B, RRP36, RSPH1, RSRC2, RSU1, RTKN, RUFY2, RUNDC3A, RUSC1, RUSC2, RUVBL2, SAMD10, SAMHD1, SANBR, SCARA3, SCARF1, SCMH1, SCML1, SCN3A, SCN4B, SCN9A, SDHAF2, SDR39U1, SDR42E1, SEC16A, SEC16B, SEC22C, SEC24B, SEMA5A, SENP2, SEPTIN8, SERAC1, SESN2, SETD4, SETDB2, SETX, SF3B1, SFPQ, SFXN2, SGF29, SGK2, SGO2, SGSM2, SH2D5, SH2D6, SH3GLB2, SH3RF2, SHC3, SHISA5, SHMT1, SHROOM4, SIPA1, SIPA1L2, SIRT3, SIRT5, SIRT7, SLC12A8, SLC17A5, SLC17A7, SLC22A15, SLC22A5, SLC25A14, SLC25A21, SLC25A29, SLC25A40, SLC25A48, SLC26A1, SLC26A7, SLC29A1, SLC29A2, SLC2A8, SLC33A2, SLC34A3, SLC35B3, SLC35F3, SLC37A4, SLC39A14, SLC39A2, SLC41A3, SLC4A11, SLC4A9, SLC9B2, SMARCA2, SMARCE1, SMG1, SMIM11, SMIM3, SMPD2, SNAPC1, SNRNP48, SNRPB, SNRPC, SNRPN, SNX4, SNX8, SON, SORBS1, SORBS2, SP110, SP140, SPAG9, SPATA17, SPATA6L, SPATA7, SPIRE2, SPNS2, SPPL2A, SPSB3, SPTBN1, SPTBN2, SQOR, SRC, SRGAP1, SRR, SRSF2, SRSF5, SRSF7, SSBP2, SSC4D, ST3GAL6, ST6GALNAC2, STAG3, STAR, STARD10, STARD3NL, STARD6, STARD9, STAU1, STIL, STK11, STK25, STK32A, STON2, STRADB, STRIP2, STX1A, STX3, STXBP5L, SUGCT, SUGP2, SULF1, SUN1, SUPT20H, SUZ12, SWI5, SYCE2, SYNE1, SYNJ1, SYNRG, SYT14, SYT16, SYT7, SYTL2, SZT2, TACC3, TAF1B, TAF5L, TANGO2, TBC1D12, TBC1D17, TBC1D23, TBC1D24, TBC1D31, TCEANC, TCERG1L, TCF25, TCF3, TCF4, TCF7L2, TCN2, TCP11, TCP11L2, TCTN1, TDP1, TDP2, TELO2, TENM2, TENM3, TENM4, TENT2, TESC, TESK2, TET1, TFB2M, TGDS, TGFBR3L, THAP9, THNSL1, THOC2, TIA1, TIAL1, TIMMDC1, TJAP1, TJP2, TK2, TKFC, TLE2, TLE6, TLR4, TMC7, TMC8, TMEM117, TMEM120B, TMEM135, TMEM14A, TMEM161B, TMEM225B, TMEM255A, TMEM38A, TMEM41A, TMEM44, TMEM68, TMEM87A, TMEM87B, TMEM9, TMEM94, TMIE, TNC, TNFRSF11A, TNN, TNNI3, TNNT2, TNPO1, TNRC6A, TNS1, TOGARAM1, TOM1, TOM1L2, TOP1MT, TP53I3, TPM1, TPM3, TPP2, TPX2, TRAF3IP3, TRIM2, TRIM23, TRIM41, TRIQK, TRMT10A, TRMT9B, TRPC1, TRPC3, TRPM4, TRPT1, TRUB1, TSEN15, TSLIG3A, TSNARE1, TSTD2, TTC13, TTC17, TTC3, TTC31, TTC7A, TTF1, TTLL3, TTLL7, TUBGCP6, TUFT1, TULP3, TUT4, TXNDC11, TXNDC9, TYRO3, TYW3, U2AF1L4, UBAP1, UBAP2, UBE2D4, UBE2F, UBE3A, UBLCP1, UBN1, UBR2, UBR5, UBTF, UBXN11, UBXN8, UCHL5, UCKL1, UFSP2, ULK2, UNC5D, UNC80, UPF3A, UQCC1, UROS, USF2, USP16, USP19, USP34, USP37, USP40, USP45, USP54, USP7, USP9X, USPL1, UTP25, VAPA, VAV2, VCF1, VENTX, VGLL4, VIPR1, VLDLR, VPS33B, VPS41, VPS9D1, VSIG10, VSIG4, WARS2, WASF3, WDFY2, WDR17, WDR25, WDR33, WDR7, WDR73, WDR90, WDR93, WDSUB1, WDTC1, WFDC3, WIPF2, WNK2, WNT10B, WSB1, WSCD2, XPO1, XPOT, YWHAE, ZBTB17, ZBTB26, ZBTB35, ZBTB38, ZBTB49, ZC3H11A, ZC3H13, ZC3H7A, ZCCHC8, ZCRB1, ZCWPW1, ZCWPW2, ZDHHC12, ZDHHC2, ZDHHC20, ZFP1, ZFP62, ZFR2, ZFX, ZFYVE16, ZKSCAN5, ZKSCAN7, ZMAT1, ZMYM4, ZNF134, ZNF135, ZNF169, ZNF184, ZNF197, ZNF207, ZNF239, ZNF25, ZNF280D, ZNF311, ZNF318, ZNF354A, ZNF366, ZNF446, ZNF470, ZNF471, ZNF473, ZNF484, ZNF496, ZNF512, ZNF514, ZNF518A, ZNF529, ZNF532, ZNF541, ZNF614, ZNF618, ZNF644, ZNF646, ZNF655, ZNF662, ZNF664, ZNF668, ZNF7, ZNF75D, ZNF789, ZNF821, ZRANB1, ZSCAN12, ZSCAN26
